Paper: PMC12583175
Gene lists read by software from the paper's tables and supplementary files (Rummagene). Names were converted to human gene symbols, whatever the organism studied; row order is not kept.

Column: DataSheet1.docx-0-No
Genes (31): BBS9 C12orf57 C2 C3 C4A C5 C6 C7 C9 CA1 CA10 CA11 CA12 CA13 CA14 CA2 CA3 CA4 CA5A CA6 CA7 CA8 CA9 CD82 CKLF NUCLEOLIN PLAC8 POLR3G POLR3H SUPT20H TBL1XR1
